Source: Rummagene, which extracts columns of genes from supplementary tables. Genes are given as human symbols even where the study used another organism, and not in the table's order.

Genes (390): ALDH2, HIF1A, BRAF, BRCA2, NAB2, CBLC, FOXA1, KDR, FOXO3, SYK, CANT1, EWSR1, CSF3R, ERCC4, GATA3, EXT2, RET, ERCC2, AXIN2, CLTC, TGFBR2, MYC, TLX1, MDM2, RAC1, CHD4, SDHA, SMAD2, EZR, SOX9, CBL, LRIG3, CD79A, NCOA3, NOTCH1, CARD11, HLF, NFATC2, ARID2, ETNK1, U2AF1, MUTYH, SOCS1, LRP1B, FES, ARID1B, QKI, KEAP1, FANCC, CD274, BCR, MLH1, JAK1, AXIN1, KIT, CBLB, BAP1, CDK12, STAG2, SMAD3, STK11, MYOD1, IKBKB, BTK, HOXA11, BCL10, NRAS, FCGR2B, NUP98, FAS, REL, BCOR, TSHR, PTEN, MECOM, MSH6, TPM3, BCL3, NUTM1, EGFR, CACNA1D, ETV6, HOXD13, MEN1, MLLT3, BCL11B, CRTC1, JAK3, ATR, ERBB4, SRC, ATP1A1, EIF3E, SKP2, ERBB3, IL7R, MYH9, ACKR3, MYD88, PREX2, KMT2D, AFF4, CCNE1, RNF43, CDK6, CSF1R, ERBB2, LYL1, GNAQ, TET1, HRAS, DDR2, ZFHX3, NFKB2, TNFAIP3, ASXL1, HOXD11, EXT1, RBM10, MYCN, GNAS, BCL11A, ALK, FH, ARHGAP26, KRAS, TP53, BCL2, KDM5A, NFE2L2, AFF1, CD79B, CYLD, ETV4, NCOA2, NTRK3, FLT3, AKT2, KLF4, WWTR1, TBX3, USP8, HMGA1, FANCD2, DAXX, FGFR2, BCORL1, KAT6B, PTPN13, MAX, AKT1, NFKBIE, SLC45A3, CEBPA, CASP8, CALR, MAP2K1, LMO2, ROS1, ELL, ATIC, AMER1, XPC, TRAF7, NF2, MAP3K1, PTPRT, BRCA1, KMT2C, MET, RUNX1T1, MAP2K2, CCND3, EZH2, CLTCL1, FANCF, PIK3R1, MAP2K4, ABI1, ETV5, DNM2, CNBP, ASPSCR1, SH2B3, FGFR4, CAMTA1, KCNJ5, SMARCB1, FUS, CDH11, MTOR, FANCA, DEK, BRD3, RB1, ACVR2A, MPL, HOXC11, CDK4, FOXP1, MLLT1, MAP3K13, IDH2, CREB3L1, TMEM127, HIP1, CDH1, CXCR4, IDH1, ATRX, CDKN2C, CIC, JUN, COL1A1, DDB2, IL6ST, WDCP, MAML2, GATA2, TP63, PLAG1, BMPR1A, AFDN, PPP2R1A, HOXA13, DROSHA, BCL9L, WAS, FLT4, FEV, BCL6, AKAP9, CCND2, CTCF, FBXO11, MED12, IKZF1, ERG, FLCN, SRSF2, PDGFRA, FAT1, MSI2, PRDM1, ARHGEF12, CREB3L2, ELK4, ESR1, TRIM24, NUP214, KMT2A, SMAD4, FLI1, ACVR1, APC, H3C2, CUX1, H3-3B, FAT4, NF1, PLCG1, ACVR1B, SMO, LZTR1, FHIT, BCL7A, CD74, EP300, SETD2, NRG1, ATM, BRD4, BCL9, CNOT3, KAT6A, RUNX1, PTK6, SFRP4, BLM, CRLF2, EPAS1, MITF, PDGFB, LMO1, CDKN1B, NCOA4, BRIP1, NDRG1, XPO1, COL2A1, MSH2, NT5C2, NOTCH2, SALL4, MYB, FUBP1, GATA1, HOXA9, KDM5C, CCNB1IP1, MAFB, TSC2, DICER1, IRF4, OLIG2, NBN, NPM1, DNMT1, SETBP1, PPM1D, TRRAP, AFF3, NKX2-1, HMGA2, CREB1, KLF6, H3-3A, PIK3CA, MAPK1, SPOP, ARNT, DNMT3A, CHEK2, MAF, PRKACA, NCOR1, FANCE, PBRM1, SMARCA4, FANCG, WT1, CCND1, MN1, PALB2, CIITA, ERCC3, BIRC3, DDX3X, TENT5C, CDC73, FOXL2, FOXO4, SF3B1, FOXO1, B2M, NCOR2, FBXW7, ARID1A, PML, PTPN11, FGFR3, ATP2B3, PAX5, STAT3, PTCH1, TET2, TSC1, MDM4, FGFR1, ABL1, DDX10, AR, KDM6A, DDX5, LEF1, DDIT3, CTNNB1, FIP1L1, HNF1A, CDKN2A, CARS1, VHL, RARA, CCDC6, CDX2, PHF6, XPA, HOXC13, ABL2, JAK2, GNA11, CREBBP, GRIN2A, ELF4, MYCL, CBFB, MALT1, P2RY8, ETV1, MRTFA
Column: mmc6.xlsx-Moste_Frequent_Losses-Unnamed_3; mmc6.xlsx-Most_Frequent_Gains-Unnamed_3

Genes (11): PTCH1, SKP2, TP53, LEF1, CTNNB1, MYC, AXIN2, AXIN1, CCND2, NCOR2, NOTCH1
Column: mmc6.xlsx-Moste_Frequent_Losses-Unnamed_51; mmc6.xlsx-Most_Frequent_Gains-Unnamed_51

Genes (16): JUN, SMAD3, BCL3, CCND1, BCL6, IL6ST, IL7R, NFKB2, KLF6, REL, KLF4, BIRC3, NFE2L2, TNFAIP3, MYC, NFKBIE
Column: mmc6.xlsx-Moste_Frequent_Losses-Unnamed_52; mmc6.xlsx-Most_Frequent_Gains-Unnamed_52

Genes (5): NF1, PML, CDK6, PTCH1, MYH9
Column: mmc6.xlsx-Moste_Frequent_Losses-Unnamed_53; mmc6.xlsx-Most_Frequent_Gains-Unnamed_53

Genes (7): ERCC3, BCL10, MSH2, CNBP, IDH1, IDH2, HRAS
Column: mmc6.xlsx-Moste_Frequent_Losses-Unnamed_54; mmc6.xlsx-Most_Frequent_Gains-Unnamed_54

Genes (14): CDH1, SYK, MYH9, AKT2, NF2, CDH11, PTEN, SRC, PLCG1, CD274, EGFR, HRAS, NF1, TSC1
Column: mmc6.xlsx-Moste_Frequent_Losses-Unnamed_55; mmc6.xlsx-Most_Frequent_Gains-Unnamed_55

Genes (15): JUN, DDIT3, TNFAIP3, FOXO3, CXCR4, PDGFB, MAP3K1, CDKN1B, EXT1, VHL, BCL2, EGFR, MYH9, KLF6, NDRG1
Column: mmc6.xlsx-Moste_Frequent_Losses-Unnamed_56; mmc6.xlsx-Most_Frequent_Gains-Unnamed_56

Genes (14): IL6ST, JAK2, CCND1, BCL2, KLF4, MYC, RARA, NCOR2, CANT1, RET, MYB, AR, BCL11B, AFF1
Column: mmc6.xlsx-Moste_Frequent_Losses-Unnamed_57; mmc6.xlsx-Most_Frequent_Gains-Unnamed_57

Genes (23): AKT1, ABI1, CCND3, IKBKB, JAK2, ELF4, FCGR2B, EGFR, HIF1A, WAS, CD79A, BCL10, BRCA1, BCL3, ACVR2A, SOCS1, IRF4, FAS, CDKN2A, B2M, CD74, NPM1, CCND2
Column: mmc6.xlsx-Moste_Frequent_Losses-Unnamed_59; mmc6.xlsx-Most_Frequent_Gains-Unnamed_59

Genes (22): JUN, CCND2, DDB2, MDM2, SOCS1, CCND3, KLF4, CDKN2A, DDIT3, PPM1D, XPC, ACVR1B, TP53, NOTCH1, TP63, RB1, FBXW7, HRAS, FOXO3, NDRG1, FAS, CEBPA
Column: mmc6.xlsx-Moste_Frequent_Losses-Unnamed_60; mmc6.xlsx-Most_Frequent_Gains-Unnamed_60

Genes (11): CSF3R, STAT3, JUN, PTPN11, ACVR1B, IL6ST, MYD88, CRLF2, CBL, FAS, SOCS1
Column: mmc6.xlsx-Moste_Frequent_Losses-Unnamed_61; mmc6.xlsx-Most_Frequent_Gains-Unnamed_61

Genes (17): EGFR, MAPK1, MYD88, CXCR4, DDIT3, CDKN1B, SMAD2, HRAS, CALR, PTEN, PLCG1, AKT1, CDK4, PTPN11, CLTC, RAC1, TSC2
Column: mmc6.xlsx-Moste_Frequent_Losses-Unnamed_62; mmc6.xlsx-Most_Frequent_Gains-Unnamed_62

Genes (17): BRCA1, CREBBP, DDIT3, BCL10, CASP8, LEF1, CDKN1B, CYLD, ERBB2, FAS, RARA, CCND2, CTNNB1, CCND1, ERBB3, BIRC3, JUN
Column: mmc6.xlsx-Moste_Frequent_Losses-Unnamed_63; mmc6.xlsx-Most_Frequent_Gains-Unnamed_63

Genes (10): CBLB, GATA3, USP8, PIK3CA, SRC, SH2B3, WAS, JAK2, TNFAIP3, PDGFB
Column: mmc6.xlsx-Moste_Frequent_Losses-Unnamed_64; mmc6.xlsx-Most_Frequent_Gains-Unnamed_64

Genes (8): ERCC3, ERCC2, DDB2, ERCC4, ELL, CANT1, XPC, TP53
Column: mmc6.xlsx-Moste_Frequent_Losses-Unnamed_66; mmc6.xlsx-Most_Frequent_Gains-Unnamed_66

Genes (7): IDH1, MET, SOX9, EXT1, EGFR, CXCR4, EXT2
Column: mmc6.xlsx-Moste_Frequent_Losses-Unnamed_68; mmc6.xlsx-Most_Frequent_Gains-Unnamed_68

Genes (10): ERBB3, WWTR1, FOXO4, TSC2, TPM3, NOTCH1, MYH9, RB1, AKT2, COL1A1
Column: mmc6.xlsx-Moste_Frequent_Losses-Unnamed_69; mmc6.xlsx-Most_Frequent_Gains-Unnamed_69

Genes (6): PLAG1, TENT5C, TLX1, FGFR3, COL2A1, HNF1A
Column: mmc6.xlsx-Moste_Frequent_Losses-Unnamed_70; mmc6.xlsx-Most_Frequent_Gains-Unnamed_70

Genes (19): ETV5, ETV1, MYCN, BIRC3, AKT2, KLF4, CCND2, FLT4, PRDM1, CBL, SOX9, MAP3K1, HOXD11, TNFAIP3, IKZF1, ETV4, MAFB, IL7R, CXCR4
Column: mmc6.xlsx-Moste_Frequent_Losses-Unnamed_73; mmc6.xlsx-Most_Frequent_Gains-Unnamed_73

Genes (11): NOTCH2, APC, ARHGEF12, ABL1, BCR, NF1, TSC1, ABI1, MYH9, EZR, BRCA2
Column: mmc6.xlsx-Moste_Frequent_Losses-Unnamed_74; mmc6.xlsx-Most_Frequent_Gains-Unnamed_74

Genes (7): JUN, FAS, TNFAIP3, SFRP4, NOTCH2, CDH11, COL1A1
Column: mmc6.xlsx-Moste_Frequent_Losses-Unnamed_75; mmc6.xlsx-Most_Frequent_Gains-Unnamed_75

Genes (7): FOXO3, CCND3, TENT5C, NCOA4, GATA1, LMO2, ARHGEF12
Column: mmc6.xlsx-Moste_Frequent_Losses-Unnamed_76; mmc6.xlsx-Most_Frequent_Gains-Unnamed_76

Genes (14): NAB2, KLF4, CDH1, AFF1, MYB, BCL2, JAK2, FGFR3, RET, CCND1, IL6ST, NCOR2, IDH2, JAK1
Column: mmc6.xlsx-Moste_Frequent_Losses-Unnamed_77; mmc6.xlsx-Most_Frequent_Gains-Unnamed_77

Genes (14): IRF4, GATA1, KLF6, CD79B, ETV4, NDRG1, CCNE1, CCND3, SOCS1, NCOA3, CCND2, MYC, BCL2, PTCH1
Column: mmc6.xlsx-Moste_Frequent_Losses-Unnamed_82; mmc6.xlsx-Most_Frequent_Gains-Unnamed_82

Genes (21): XPO1, CHEK2, MYC, DEK, CDKN2A, CDKN1B, NBN, CDKN2C, TP53, CDK4, DNMT1, MSH2, BRCA2, BRCA1, CTCF, MLH1, PPM1D, SRSF2, CCNE1, HMGA1, EZH2
Column: mmc6.xlsx-Moste_Frequent_Losses-Unnamed_85; mmc6.xlsx-Most_Frequent_Gains-Unnamed_85

Genes (15): STAT3, TNFAIP3, CASP8, FAS, PML, SOCS1, MYD88, JAK2, CIITA, CD274, IRF4, B2M, NCOA3, HIF1A, CD74
Column: mmc6.xlsx-Moste_Frequent_Losses-Unnamed_86; mmc6.xlsx-Most_Frequent_Gains-Unnamed_86

Genes (21): CDK4, CDKN2C, ABL1, SRSF2, EZH2, NUP98, FANCC, XPO1, EWSR1, HIF1A, HMGA1, CDKN1B, CCND1, MYC, ATRX, SMAD3, PML, CTCF, BCL3, BRCA2, NOTCH2
Column: mmc6.xlsx-Moste_Frequent_Losses-Unnamed_87; mmc6.xlsx-Most_Frequent_Gains-Unnamed_87

Genes (7): CCND3, CCNE1, NTRK3, COL2A1, IL6ST, PRKACA, RET
Column: mmc6.xlsx-Moste_Frequent_Losses-Unnamed_89; mmc6.xlsx-Most_Frequent_Gains-Unnamed_89

Genes (15): ATRX, NOTCH2, KIT, ACVR2A, ERBB2, TGFBR2, MYC, BMPR1A, SMAD3, CDKN1B, RUNX1, SPOP, MET, COL1A1, PTEN
Column: mmc6.xlsx-Moste_Frequent_Losses-Unnamed_91; mmc6.xlsx-Most_Frequent_Gains-Unnamed_91

Genes (5): EGFR, CLTC, ATP1A1, MAPK1, GNAS
Column: mmc6.xlsx-Moste_Frequent_Losses-Unnamed_93; mmc6.xlsx-Most_Frequent_Gains-Unnamed_93

Genes (8): XPO1, SRSF2, U2AF1, NPM1, CDK4, MYC, CNBP, DEK
Column: mmc6.xlsx-Moste_Frequent_Losses-Unnamed_94; mmc6.xlsx-Most_Frequent_Gains-Unnamed_94

Genes (9): B2M, ELK4, AKT1, CCND3, NDRG1, CDK6, NCOA4, MAF, CCND1
Column: mmc6.xlsx-Moste_Frequent_Losses-Unnamed_97; mmc6.xlsx-Most_Frequent_Gains-Unnamed_97

Genes (10): IL7R, ACVR1B, ABI1, MET, HIF1A, ROS1, CSF3R, ACVR2A, KLF6, MYC
Column: mmc6.xlsx-Moste_Frequent_Losses-Unnamed_98; mmc6.xlsx-Most_Frequent_Gains-Unnamed_98

Genes (8): WWTR1, SMAD3, CTNNB1, NCOR2, APC, CDH1, ACVR1, BMPR1A
Column: mmc6.xlsx-Moste_Frequent_Losses-Unnamed_99; mmc6.xlsx-Most_Frequent_Gains-Unnamed_99

Genes (50): SH2B3, NCOA4, TET1, CDH11, TP63, BCOR, MRTFA, FES, MAP3K13, KAT6B, CBFB, BCORL1, MAP2K4, TRAF7, CTCF, NFE2L2, KDM5C, FLCN, NF2, MYH9, ZFHX3, BTK, TSC2, CDH1, CLTCL1, SOCS1, FANCA, FANCG, BCL10, TP53, RB1, AXIN1, TBX3, BMPR1A, CYLD, NDRG1, FAT1, ALDH2, PIK3R1, CDC73, FUS, NF1, CHEK2, SMAD2, FOXO1, BCL9L, GATA1, ATP2B3, AMER1, CCDC6
Column: mmc6.xlsx-Published_Fig_TSG-Gene

Genes (75): ASAP2, DAB1, LIG3, CELF3, HERC2, DCAF5, CRB1, BRMS1L, NECAB1, CROCC, CKAP2, CEBPE, LRRC8E, CALM2, UQCRH, IL1RAP, SLC25A26, LMNA, LRRC58, EXT1, FGFR1OP2, CAMK1D, MAP7D2, MED25, BTBD2, BCR, TERT, ACBD6, COL4A2, CCT3, MAPK1, CTNNA1, BBS2, NME7, BYSL, AP2A2, NID2, LHPP, NLK, RAB8B, SACK1D, DNAH2, ASH1L, ARFGAP3, SEC24B, SUSD6, HMGCLL1, PPP2R5E, INTS9, INF2, FBXL7, CLPTM1L, STARD3, MED13L, PLPP1, ADK, ADAMTSL1, KIFAP3, TEDC1, SLC25A17, CA6, MPRIP, AARSD1, POLE, ABL1, EVL, SLC66A2, EPHA5, TANC2, KHDRBS3, ENSA, EXOC2, NINJ2, KIRREL1, ANKFY1
Column: mmc7.xlsx-spreadAll_Pool_n25_JCI_3-Unnamed_29

Genes (75): PES1, TCF3, MLC1, SCAF1, DNM3, GLIS3, KCNK10, NINL, LATS2, MTDH, CNTLN, NAP1L4, TYW3, SLC25A44, WDR81, PTK2, TBCD, STRN3, KHDRBS3, STARD10, LRRFIP2, SLC20A2, SLAIN1, XPNPEP3, ZNF84, TMEM39A, SUPT3H, PPFIA4, HIRA, TSHZ2, TMF1, PIP4K2B, UBE4B, SYN3, RHCG, SUN1, LASP1, PSMD11, GMDS, SLC6A3, TXNIP, PPP1R12A, TRAM2, MFAP2, MGAT3, RAB25, MYO10, RASAL2, RETREG3, TEF, MYO15A, RUSC2, SPTLC2, NEK5, GAB1, UBA6, TRIO, RIT1, NLN, SOX5, UAP1, TJP3, USP36, TMEM67, RIN3, TBC1D16, SMARCA5, SUZ12, TDRD1, ZNF383, RAD54B, RIMKLB, PTPRB, HDGF, CES1
Column: mmc7.xlsx-spreadAll_Pool_n25_JCI_3-Unnamed_30

Genes (134): MAP2K1, TET2, CASP8, KLF4, ARID1B, NCOA3, EP300, CYLD, RUNX1, SMO, NOTCH1, DNMT3A, RB1, FGFR3, GNAS, EGFR, NOTCH2, NFE2L2, MET, PPP2R1A, CARD11, PAX5, JAK3, LMO1, SOCS1, U2AF1, SMARCA4, PBRM1, NF1, GATA2, ABL1, TP53, KDM6A, NRAS, ATM, PHF6, JAK2, MDM2, ERBB2, NKX2-1, GATA3, SPOP, MAP3K1, MPL, SOX9, ASXL1, MYCN, BAP1, DAXX, PTPN11, MYC, CBL, MSH2, MYD88, STAG2, CRLF2, ATRX, KIT, FOXL2, FBXW7, PTEN, SF3B1, EZH2, PTCH1, CDH1, SKP2, CDC73, MAP2K4, JAK1, DNMT1, TSHR, AXIN1, B2M, PDGFRA, KRAS, ALK, IDH2, BRAF, ARID1A, BRCA1, MLH1, SRSF2, PIK3R1, CDKN2C, TSC1, MEN1, NF2, H3-3A, MED12, CEBPA, SETD2, FLT3, H3C2, RNF43, KDM5C, CTNNB1, MSH6, CDKN2A, TNFAIP3, RET, SMAD4, SMARCB1, NPM1, TRAF7, MDM4, GATA1, IKZF1, FGFR2, WT1, AKT1, ACVR1B, BRCA2, BCL2, HRAS, GNA11, PIK3CA, CIC, STK11, SETBP1, GNAQ, AR, BCOR, IDH1, PRDM1, FUBP1, VHL, HNF1A, SMAD2, CREBBP, NCOR1, APC, CCND1, CSF1R, ARID2
Column: mmc4.xlsx-Variants_sheet-Unnamed_46; mmc4.xlsx-Mirror-Unnamed_57

Genes (781): EP300, NF2, RAD51, MYCL, KLHL6, MYH11, TNK2, PDCD1, TSC1, CD22, FZD7, KNL1, GNAS, CALM1, TH, RB1, IKBKE, PARP8, HBB, PAX5, G6PD, CCND2, RPE65, ITGA5, GRIN3B, DPYD, PIK3CG, PALB2, IFNG, JAK1, PMS2, MED12, DIABLO, GSK3B, LRP2, MGMT, SMARCA4, ERCC1, ADGRB3, BCR, NTRK1, ARFRP1, ITGB3, CMPK1, XRCC1, CYP1B1, PRLR, CHEK2, HDAC11, FAS, CHEK1, ENG, EPHA3, HSP90B1, F5, IFNA2, CBR3, PRSS1, ATF1, REL, CCND1, FANCF, UBA52, ADGRL3, NIN, GDF2, ERBB3, RHOH, TP73, DAXX, ITK, RUNX3, PLCG1, CDK1, CD44, HOXA3, SPP1, IDH2, CD74, HCAR1, FOXL2, AFP, IL4, ITGB6, PRKCB, ROS1, BCL6, CYP11B2, IL11RA, ADGRA2, PLK4, MAP3K1, PDGFRB, SERPINE1, KMT2C, EPHA7, PTPRD, ERBB4, RALGDS, TP63, ETV5, NAMPT, KDR, IGF1R, ABL1, USP9X, PLA2G12A, CRLF2, PIM1, BRCA1, RICTOR, SDHB, GNA11, PDGFB, FZD10, ASXL1, SMUG1, TAF1L, TENT5C, SLC5A5, VDR, SELP, ATR, PLA2G2F, HSP90AB1, PNP, MAFB, NPM1, GSTO2, EPCAM, KIR2DL1, F2, MEFV, NUCLEOLIN, XRCC2, PHOX2B, CYLD, CDC73, AURKC, PTH, PTPRT, SAMD9, SOD2, ETS1, TOR1A, MED1, CD109, CCNE1, RUNX1, CXCR2, IL13RA2, PSMB8, CD38, CDKN2D, EPHB1, XPO1, HIF1A, SELL, FOXP1, ESR1, ACE, NAT2, XPC, TRIM24, PLA2G1B, UBC, CKS1B, BIRC2, HNF1A, BARD1, ETV1, ZNF521, BCL10, ERCC2, ABCG2, SPOP, MMP2, FGFR2, DKK1, IFNB1, CD79B, DOT1L, PAX8, NOTCH3, TNFAIP3, DDR2, HSPA5, RHEB, TLR7, CYP19A1, PARP1, KDM6A, GATA2, XIAP, BCL3, ABCC2, PPARG, CLU, IL21R, FZD8, PTEN, IRS2, ATP7A, CDK12, SDHD, FN1, FLCN, PER1, RUNX1T1, TLX1, SSTR2, TAF1, RECQL4, YES1, RET, ROCK2, PDE4DIP, NQO1, MYB, CXCL12, NGF, LTF, AKT2, TRPM8, NUP98, JAK2, SSX1, TGFB1, CBL, MUTYH, AKT1, PHLPP2, ZEB2, TERT, PRKCA, IL7R, TEC, GLP2R, STK11, PDCD1LG2, CIAPIN1, GUSB, EPHB4, DICER1, BTK, CYP17A1, SERPINA1, CTNNA1, UBB, KLF4, JUN, LIFR, NFKB1, DDB2, CTSG, MLH1, MLLT10, NRP2, SULT1C4, ERCC4, PLAU, SOX2, NOTCH1, TGM7, KLK2, PPP2R1A, ITGAV, PTPN11, ABL2, TBXT, SMAD3, ITGAM, CDKN2B, IL1A, JAK3, CCR5, TYR, IKBKB, CILK1, TLR8, AURKA, FZR1, CCN6, CDK6, VHL, SLC19A1, MYH9, CYP2C19, TLR2, PRKAR1A, ITPA, NF1, MAP2K1, ALOX12, LCK, FH, INSR, GNRHR, UMPS, EGFR, SF3B1, PLK1, VKORC1, CSF2, TNFRSF4, AFF3, BMPR1A, CALCR, CCR4, HDAC6, MAPK3, ADAMTS20, INHBA, TCF12, ATM, AKAP9, SMARCB1, MTRR, TLR5, AR, CD70, MARK4, FGF19, GPC3, ANGPT1, TCF7L1, CDH5, FLT4, PIK3CA, RRM1, WAS, NSD1, FLT3, SH2D1A, MYD88, BAD, NTRK2, HGF, TGFBR2, PIK3R2, BCOR, PLAG1, CCNG1, ACVRL1, RARA, POLE, CDKN2C, VEGFA, HOOK3, LRP1B, TNF, PML, CREBBP, IRF4, CA9, CYBA, PBRM1, ARAF, KRAS, MARK1, SETD2, TLR4, CDK8, EPHB6, KMT2D, SSTR4, ADA, BRIP1, RAD50, EZH2, CSMD3, TEK, IL4R, TAL1, BCORL1, FANCC, SLC10A3, NFKBIA, EPHA5, MAGEA4, S100A9, CD274, SLC7A11, IL6ST, NFE2L2, MDM2, RNF213, SOX11, PTCH1, PLA2G10, TOP2A, FANCE, RRM2, PLA2G5, MAP2K4, EP400, WT1, STAT3, NFKB2, CCND3, KIT, GGH, PDGFRA, TYMS, MYC, CALM2, LHCGR, MPL, CDK2, EWSR1, TNFRSF8, SYNE1, DPP4, KEAP1, ZNF217, MAF, FLT3LG, TPMT, KLF6, CYP3A4, CDK4, S1PR1, PSMB5, ING4, HDAC1, HFE, POT1, PARP2, KLK3, BCL9, DCT, FASLG, CD19, TCL1A, PGAP3, EPHA6, MYCN, VPS4B, SYK, GSTP1, CBFB, GRM8, RNF2, ALK, TRIP11, ZNF384, NUP93, ATP1A3, TET1, PDK1, CXCR1, NBN, CASP9, STK36, SPEN, NSD2, PRDM1, SMC4, TCF3, CDK9, P2RX7, PRKDC, FYN, MRE11, E2F1, PLA2G2D, FGF1, PTK2B, KAT6A, AMER1, BLM, CDK7, POU5F1, CEACAM5, BCL11A, SBDS, MSH6, BCL2, ACVR2A, TGFBR1, MBD1, FBXW7, DLL4, F3, TSC2, LRP6, NKX2-1, ADAM15, CD151, MAP3K7, CDH20, APC, PLA2G6, KDM5A, CLDN18, KIF11, CD248, TIMP3, CDH1, PGR, ERG, CYP2C8, MTR, NRAS, ABCC6, TNFSF13B, PTCH2, FGFR1, CDH2, EDNRB, STAT4, AKT3, ALOX12B, TOP1, NCOA1, PLA2G3, VCAM1, BRCA2, FANCG, CYP11B1, TUSC2, TNFRSF14, PGF, PLA2G2E, TGM2, SMO, MTHFR, PRAME, NCF2, FGF14, FLT1, GUCY1A2, ITGA10, TNKS, LOXL2, MAP3K13, FGF10, CD52, TNFRSF10A, GATA1, PMS1, ERCC3, DCC, PIK3CB, TLR3, BIRC5, BUB1, SOX10, MSTN, VWF, TPR, AVPR2, FANCD2, EIF4EBP1, TNC, GATA4, DDIT3, SUFU, SLC16A1, TET2, SGK1, MS4A1, POLD1, SSTR3, LPA, MUC1, GSTO1, SSTR1, RNF43, SOCS1, VEGFB, EGFL7, ARNT, PTPRC, IGF2R, ITGA9, CALM3, PIK3C2B, EXT1, MST1R, NUMA1, SLC6A2, FGF3, ABCC1, FGF23, HLF, MSH2, ZNF703, PTGS2, TBX22, IDH1, PIK3R1, FOLH1, INPP4B, TRIM33, CENPE, PKHD1, NOD2, PAK3, ACP3, TNFSF10, IL13, KMT2A, CRTC1, AXL, CIC, ITGB1, SEPTIN9, ARID1A, FGF6, BLNK, AFF1, CDKN1B, LYN, TNFRSF9, PLA2G2A, DNMT3A, MITF, KAT6B, CDC7, MAML2, PBX1, FANCL, FZD5, EEF2, SHH, CDKN2A, CYP2C9, MAPK1, BCL2L1, NLRP1, CDA, CTNNB1, PPARA, TRRAP, SSTR5, AURKB, LTK, RNASEL, FGF9, CREB1, GNAQ, CALCA, IL25, MCL1, ARID2, DHFR, ETV6, HRAS, RPS6KA2, FOLR1, FOXP4, LAG3, EDNRA, FZD1, PAX7, CASP7, NAE1, CSF1R, GATA3, SLC29A1, IL2, ITGB2, IGF1, OPRD1, TNFRSF10B, RPS27A, SRC, CASP3, SDHA, STAG2, HDAC2, CD37, KDM5C, CD79A, CASP8, MAGI1, F13B, THBS1, PSIP1, NOTCH2, SDHC, ESR2, GRM3, IL2RA, PAX3, FANCA, ABCB1, HSP90AA1, LGALS1, PPARD, SLCO1B1, CTLA4, BRAF, HPSE, RAF1, FRS2, DDX5, WRN, CD40, PMP22, VEGFC, PLA2G12B, CARD11, CDH11, BRD3, MET, XPA, CYP4B1, MAGEA1, MSH3, LTA, ANGPT2, NR4A1, FGFR4, FGFR3, MTF1, NCOA2, NUP214, ETV4, CCL3, COL1A1, MN1, SPG7, BMP10, ATRX, GRIN2A, TLR9, EXT2, BCL11B, FOXO1, SFTPC, HRH2, ITGB5, FZD2, TSHR, FLI1, UBR5, CRKL, CRBN, GID4, SMAD4, MTOR, CTCF, FOXO3, FGF2, BBC3, GNA13, TCF7L2, MALT1, CEBPA, GDNF, LAMP1, EML4, PAK1, BIRC3, CD4, BAP1, CYP2D6, TMPRSS2, RPTOR, MDM4, NCOA4, MAPK8, LPP, MAP2K2, NTRK3, IKZF1, FGF4, TACR1, PDPK1, BCL2A1, ERBB2, MEN1, TP53, SMAD2, TFE3, DST, PIK3CD, HBEGF, DEK
Column: mmc4.xlsx-Variants_sheet-Unnamed_51; mmc4.xlsx-Mirror-Unnamed_62

Genes (16): OAS1, RNASE1, TNXB, VAMP8, HCST, MX1, PLCG2, CSF1R, IFIT1, CCL8, LGALS9, RABL2B, FOLR3, FLT1, TCN2, CLEC10A
Column: mmc4.xlsx-Variants_sheet-Unnamed_57; mmc4.xlsx-Mirror-Unnamed_68

Genes (16): SGCB, SSNA1, KCTD10, TCEAL9, GEM, TRIB2, PDZK1IP1, SEMA5A, ATG16L2, CHSY1, TNC, ITPR1, GGH, MYO10, MOB1B, DYNLL1
Column: mmc4.xlsx-Variants_sheet-Unnamed_58; mmc4.xlsx-Mirror-Unnamed_69

Genes (742): TFAP2C, NF1, XPC, CRTC1, GFI1B, ARID1B, FOXL1, NUPR1, AATF, SIX1, TEAD1, SKIL, SOX3, NPM1, RB1, APC, SCAND1, DEK, TTF2, NPAS3, PLAG1, ATF5, RBL2, LHX4, HINFP, HES6, HHEX, HLTF, NR1D1, XBP1, HNF1A, ZNF300, NCOR1, TRERF1, NEUROG3, GZF1, KDM2A, DNMT3A, NR2F6, NFE2L2, APBB1, FOXK2, SIRT2, LMX1B, NELFCD, CIITA, HOXB7, ZBTB2, TFAP4, RNF14, ZNF148, MBD1, HDAC10, ZNF410, KLF2, TRRAP, MAFF, SREBF2, MSX2, SMAD3, DR1, ELL, TFCP2, NFYC, KLF9, DLX4, ZNF350, BTG2, SRY, PIAS3, PHOX2A, NR0B1, SOX6, MRTFA, WT1, TNFAIP3, LHX2, GLI2, MAZ, SF1, NRL, LEF1, PLAGL2, KLF12, ZNF224, GABPA, ZNF143, CTCF, NSD2, SLC2A4RG, PDCD11, GLIS3, ARID3A, AHR, XRCC5, POU2AF1, ELF2, PA2G4, ARID1A, KLF10, ESR2, ZBTB17, GATA6, AR, DNMT1, GSC, POU3F4, SP7, NFKB1, POU1F1, MYOG, FOXP1, SNIP1, NFIC, ETV5, SRSF1, PAX2, STAT5B, SMARCA1, CLOCK, ATF4, TSG101, ILF3, SNAI1, OTX1, IRF7, ZFHX3, EAPP, POU2F1, NR1H4, POU2F3, RBL1, PTMA, XRCC6, RARA, NFKBIB, NR2E3, SSB, PAX3, RB1CC1, HOXC8, CEBPB, PAX4, EN1, EOMES, MEF2A, ETV1, ONECUT2, ATF6, MEF2D, FOXM1, RELA, ILF2, NEUROD1, NR2C2, SOX9, PER1, TBX2, ATM, GFI1, BIN1, HIRA, ATF1, SREBF1, SERTAD1, NAB2, UBP1, ESRRG, HOXA7, ATF7, NKX3-1, TAF5, CBX8, TBP, CTNNB1, L3MBTL1, NPAS2, CDCA7L, ETV2, DACH1, CTBP1, KLF11, SALL4, HDAC5, TFAP2B, BRIP1, ECD, FOXF1, GLI3, FOXN4, NCOR2, HDAC2, ATF3, CNOT8, POU5F1, URI1, THRA, SOX11, MAFA, TAF12, SRCAP, FOXP3, SOX5, MAFK, SHOX, USF2, CNBP, HMGA2, MDM4, PPARGC1A, LIN28A, HOXC9, NANOG, FOXL2, MYC, PIAS4, TBX3, TCF12, SOX10, NHLH2, TCF19, PARP1, RFX5, TEAD4, TIAL1, IRF3, UBTF, NR4A2, MCM4, NAB1, MYOD1, HOXB4, HIVEP2, FOSL2, LMO3, THRB, ZHX2, PPARG, ERG, KDM4C, KHSRP, TRIM16, MBD2, DBP, ATOH1, RARG, BPTF, ETS1, FOXO1, HEY2, ERF, HOXD1, LIMD1, MXD1, SP3, MED23, ID4, RFX2, BCL11B, CHD8, NCOA1, HDAC3, MAF, MED15, RORA, TAF1, NFKB2, IRF5, ETV4, PIAS1, HDAC11, HOXA4, HEXIM1, SMARCA4, IRF9, MYF6, STAT6, LMO2, HOXC11, LYL1, SPEN, ZNF160, FOXA2, ELK3, ZNF76, TAL1, TP53BP1, EGR1, JARID2, DNMT3L, RUVBL1, SMAD2, HCFC1, RBBP7, DEAF1, HR, NFIB, JUNB, ELF3, NFE2, TOB1, GBX2, RFXANK, NR5A2, SP100, TBR1, HBP1, POLR1A, ONECUT1, TBX5, NR1H2, WWP1, MTF1, EBF1, ZNF383, MZF1, ING2, MTA2, NOTCH3, GABPB2, MAX, DDB2, NCOA4, FLI1, SNW1, ARNT, KLF1, ZFP36L1, ID2, BTAF1, E2F1, ETS2, SP1, CDX2, HOXA1, NFIL3, HLF, ISL1, NR2F1, GATA5, MLXIPL, VDR, MSC, ZNF267, KHDRBS1, CEBPD, USF1, ZEB1, ZBTB14, GCM2, HOXC13, BARD1, NFIX, STAT1, FHL2, PAX8, NFATC3, AIRE, MED1, CUX1, ERCC2, RREB1, HIC1, RUNX2, HIF3A, FOXO4, CRX, STAT2, STAT3, SP2, HDAC9, NCOA2, TCF21, MYBL2, PRDM1, TRIM24, PAX1, ABL1, BCL11A, HIF1A, UHRF1, NR0B2, LCOR, HOXD9, NKX2-2, NKX2-1, EZH2, DLX5, NR5A1, IRF2, HOXA10, ZNF202, ING1, CREB3L1, GATA3, KDM4B, SMAD4, E2F6, HIPK2, KAT2B, HDGF, TP53, TAF4, PTF1A, SIN3A, KAT5, TWIST1, BDP1, NR1I2, GCM1, NRF1, ING4, TFAP2A, ID1, GLI1, PITX1, HNF4A, RUNX1, SIRT1, SOX17, ASH1L, NR2F2, LRRFIP1, KLF16, TCFL5, ZNF239, EHMT2, NR3C1, SRF, ESR1, KLF3, MYF5, RUNX1T1, GATA1, APEX1, POU3F2, EGR3, PTTG1, SEC14L2, NFE2L1, SMURF2, MEN1, YBX1, COPS5, FUBP1, SLA2, RUNX3, REST, PREB, ERCC3, NELFB, GTF2F1, TFDP3, CREB5, SUPT3H, HOXD3, BHLHE41, RAD51, ZEB2, VHL, PHOX2B, KLF15, TFDP1, MXI1, PGR, MYB, TRPS1, FOSB, ANKRD1, CEBPG, HLX, CTCFL, KLF6, PROX1, MLX, RORC, SMAD7, NCOA3, HMGA1, TBX20, FOXO3, BRD7, NPAS1, PPARA, MLLT10, DDIT3, FUS, PIAS2, HSF1, RBMX, ZNF175, FOXA1, NR1H3, PDX1, SALL3, TGIF1, NR1I3, GTF2I, ZBTB5, GRHL1, CNOT7, BACH1, ZIC2, HOXA9, OTX2, TFCP2L1, PPARD, SOX4, ATF2, SPI1, IKZF1, HAND2, CTNNBIP1, TWIST2, NFYA, CEBPE, MTA3, PITX2, TRIM28, BACH2, EIF2AK2, PER2, TBL1X, CBX6, CHD4, STAT5A, TCEAL1, COP1, PURA, ZSCAN21, RELB, AIP, NCOA6, NKX2-3, PHF10, TFEB, KLF13, ZNF24, HOXB13, TRIB3, SNAI2, TSC22D1, FOXQ1, SFPQ, E2F4, SPDEF, E2F2, ZNF444, SATB2, REL, PBX2, ZFP36, MAML1, JDP2, NFATC4, PML, ZNF217, ID3, IRF6, EWSR1, FOS, FOXN1, GTF2B, PIR, TSC22D3, MEF2C, SATB1, NFYB, KLF5, CRABP2, YY1, POLR1H, KAT6A, RFXAP, MSX1, CDX1, NFIA, IFI16, MYBBP1A, ARX, MCM2, UTF1, NR3C2, ZNF382, NKX2-5, MAFB, HOXA5, HDAC7, MYBL1, BRCA1, SIM2, HNF4G, CREB1, SOX2, LHX3, EPAS1, CREM, CREB3, WWTR1, PAX6, DLX3, MECP2, HOXB1, BMAL1, PAWR, NR4A3, E2F5, ZBTB16, IKBKB, TF, CBX7, MXD4, POU2F2, HMGN1, FOXD3, POU4F2, RFX1, E2F7, ZMYND11, ATRX, ZHX3, GATA4, NFRKB, HES1, SP4, IRF1, IRF4, MCM6, GABPB1, NFATC1, HMGB2, JUN, TCF3, TEF, POU3F1, BTF3, ASXL1, ELF4, MTA1, ETV6, E4F1, KLF4, FOSL1, HSF2, BARX2, BMAL2, NR4A1, HTATIP2, LMO4, HOXA11, HOXC10, BCL6, VEZF1, SMARCB1, HOPX, RARB, EHF, RBPJ, STAT4, FOXF2, ESRRA, HAX1, PBX1, TP63, JUND, NRIP1, SPIB, ELK4, NFATC2, HDAC4, KCNIP3, TLX1, CBFB, HNRNPD, FOXP2, ELF1, RXRA, ASCL1, SND1, CEBPA, POU4F1, GTF3A, PKNOX1, MITF, TCF7, GATA2, FOXA3, EP300, SETBP1, ZIC1, RFX3, FOXG1, MYOCD, MLLT3, CREBBP, TBPL1, FOXC1, PCGF2, PITX3, EVX1, TLE5, BCL3, TCF4, EGR2, ENO1, E2F3, E2F8, PHB2, NFAT5, TP73, HMGN3, HEY1, ELK1, ZBTB7A, SKI, HOXD13, KLF7, CBFA2T3, NSD1, TBX21, FOXE1, SMAD1, SPIC, KLF8, SUGP1, MEIS1, NFKBIA, HDAC1, FUBP3, ETV3, FOXJ1, LDB1, TCF7L2, CEBPZ, CITED2, MYCN, PLAGL1, FOXH1, IRF8, MAFG, PAX5, PRDM14
Column: mmc4.xlsx-Variants_sheet-Unnamed_59; mmc4.xlsx-Mirror-Unnamed_70

Paper: PMC7708794 (part 2 of 3)
